Paper: PMC8724252
Gene lists read by software from the paper's tables and supplementary files (Rummagene). Names were converted to human gene symbols, whatever the organism studied; row order is not kept.

Column: DataSheet2.xlsx-Table_S1-Unnamed_5; DataSheet2.xlsx-Table_S2-Closest_Gene
Caption: Click here for additional data file
Genes (32): ABCA7, ABI3, ACE, ADAM10, APH1B, APP, BIN1, CASS4, CD2AP, CD33, CHRNE, CLU, CR1, ECHDC3, EPHA1, FERMT2, HS3ST1, IL34, INPP5D, IQCK, KANSL1, MS4A6A, PICALM, PILRA, PRKD3, PTK2B, SCIMP, SLC24A4, SORL1, SPI1, TREM2, TREML2

Column: DataSheet2.xlsx-Table_S3-Unnamed_6
Caption: Click here for additional data file
Genes (21): ABCA7, ACE, APH1B, APOE, APP, CASS4, CD33, CLU, CR1, FERMT2, IL34, INPP5D, IQCK, PILRA, PLCG2, PTK2B, SHARPIN, SLC24A4, SORL1, SPI1, TREML2

Column: DataSheet2.xlsx-Table_S6-Table_S6_Cell-type_specific_annotations
Caption: Click here for additional data file
Genes (61): ABCA7, ACE, ADAM10, APH1B, APOE, APP, BIN1, C17orf107, C1QTNF4, CAMTA2, CASS4, CD2AP, CD33, CHRNE, CLNK, CLU, CMIP, CNN2, CR1, CR1L, CYP27C1, ECHDC3, EED, EPHA1, FERMT2, HLA-DOB, HLA-DQB1, HLA-DQB2, HLA-DRB1, HS3ST1, IL34, INPP5D, IQCK, KANSL1, KIF1C, LRRC37A, LRRC37A2, MADD, MINK1, MS4A6A, MYBPC3, NEU2, NGEF, NUP160, PICALM, PILRA, PLCG2, PLD2, PRKD3, PTK2B, RABEP1, SCARA3, SCIMP, SHARPIN, SLC24A4, SORL1, SPI1, TAP2, TAS2R60, TREML2, USP6NL
